Paper: PMC12688271
Source: Rummagene, which extracts columns of genes from supplementary tables. Genes are given as human symbols even where the study used another organism, and not in the table's order.

Column: KEPI_20_2598087.nxml-Table_2-MAB21L1
Genes (12): GABRQ, HOXB9, INKA2, IPO7, MAB21L1, NSD1, NUDT10, RBM33, SULT1C4, SYTL2, TBCE, TMSB4X
